Paper: PMC13658204
Source: Rummagene, which extracts columns of genes from supplementary tables. Genes are given as human symbols even where the study used another organism, and not in the table's order.

Column: v1.xml-TABLE_1-Exposure
Genes (8): ACP1, ALPP, BMP6, DPP4, EGFR, EPHB4, INPP5D, PCSK9

Column: Table6.xlsx-Table_S4-all1-PQTL-exposure
Genes (31): ACP1, ALPP, BMP1, CES1, DPY30, EPHA1, EPHA10, EPHA2, EPHA4, EPHA5, EPHB1, EPHB2, EPHB4, FBP1, INPP5B, NT5C, NT5C2, NT5E, NT5M, PCSK9, PDE4A, PDE5A, PPP2R5A, PTPN7, PTPN9, PTPRJ, PTPRS, PTPRU, SHH, STAT3, UBLCP1

Column: Table1.xlsx-Sheet1-hgnc_names
Genes (213): ABCA1, ACP1, ACP3, AGER, AHR, AKT1, ALPG, ALPI, ALPL, ALPP, ANKRD28, ANKRD44, ANKRD52, ASH2L, BMP1, BMP10, BMP2, BMP4, BMP6, CDC14A, CDC25A, CDC25B, CDC25C, CES1, CRBN, CTDSP1, CYP19A1, DGAT1, DPP4, DPY30, DUSP1, DUSP10, DUSP14, DUSP15, DUSP2, DUSP22, DUSP23, DUSP26, DUSP3, DUSP4, DUSP5, DUSP6, EFNA1, EGFR, EPHA1, EPHA10, EPHA2, EPHA3, EPHA4, EPHA5, EPHA6, EPHA7, EPHA8, EPHB1, EPHB2, EPHB3, EPHB4, FBP1, G6PC1, HDAC2, HMGCR, HPGD, INPP5A, INPP5B, INPP5D, INPPL1, ITGAL, KCNA1, KCNA10, KCNA2, KCNA3, KCNA4, KCNA5, KCNA6, KCNA7, KCNB1, KCNB2, KCNC1, KCNC2, KCNC3, KCNC4, KCND1, KCND2, KCND3, KCNE1, KCNF1, KCNG1, KCNG2, KCNG3, KCNG4, KCNH1, KCNH2, KCNH3, KCNH4, KCNH5, KCNH6, KCNH7, KCNH8, KCNQ1, KCNQ2, KCNQ3, KCNQ4, KCNQ5, KCNS1, KCNS2, KCNS3, KCNV1, KCNV2, KMT2A, MEN1, MINK1, MMP25, NANP, NOX4, NR1I2, NR1I3, NT5C, NT5C2, NT5E, NT5M, PCSK9, PDE10A, PDE1A, PDE1B, PDE1C, PDE2A, PDE3A, PDE3B, PDE4A, PDE4B, PDE4C, PDE4D, PDE5A, PDE6A, PDE6B, PDE6C, PDE6D, PDE6G, PDE6H, PDE7A, PDE7B, PDE8A, PDE8B, PDE9A, PHLPP2, PHOSPHO1, PPARA, PPM1A, PPM1B, PPM1D, PPM1G, PPP1CA, PPP1CB, PPP1CC, PPP1R15A, PPP1R15B, PPP2CA, PPP2CB, PPP2R2A, PPP2R5A, PPP3CA, PPP3CB, PPP3R1, PPP4R3B, PPP5C, PPP6R1, PPP6R2, PPP6R3, PTEN, PTP4A1, PTP4A2, PTP4A3, PTPA, PTPMT1, PTPN1, PTPN11, PTPN12, PTPN13, PTPN14, PTPN18, PTPN2, PTPN22, PTPN3, PTPN4, PTPN5, PTPN6, PTPN7, PTPN9, PTPRA, PTPRB, PTPRC, PTPRCAP, PTPRE, PTPRF, PTPRG, PTPRJ, PTPRM, PTPRR, PTPRS, PTPRU, RBBP5, SHH, SPOP, SSH2, SSU72, STAT3, THRA, THRB, TNS3, UBA52, UBLCP1, VHL, WDR5

Column: Table4.docx-0-name
Genes (5): ACTA2, ALPP, COL1A1, FASN, PLIN2

Column: Table5.xlsx-Table_S3-all-pqtl-exposure
Genes (29): ACP1, ALPP, BMP10, BMP6, CES1, DPP4, DPY30, EFNA1, EGFR, EPHA1, EPHA2, EPHA4, EPHB4, FBP1, HPGDS, INPP5D, ITGAL, MINK1, NT5C, NT5E, PCSK9, PDE5A, PPP2R5A, PTPRB, PTPRC, PTPRF, PTPRM, PTPRS, SHH
